Paper: PMC10413378
Source: Rummagene, which extracts columns of genes from supplementary tables. Genes are given as human symbols even where the study used another organism, and not in the table's order.

Column: v1.xml-Table_1-Name; v1.xml-Table_2-Name
Genes (11): CSF1R CLEC9A CD274 BATF3 BTLA IRF8 ALDH2 CX3CR1 IRF4 GAPDH ID2
